Gene lists read by software from the paper's tables and supplementary files (Rummagene). Names were converted to human gene symbols, whatever the organism studied; row order is not kept.

Genes (15): WIF1, BCL2L11, TNF, PARM1, IGF2BP3, KLF6, BTBD3, ZKSCAN1, ESM1, EED, ZIC2, CREBRF, ZIK1, IL1A, ARID2
Column: IJBMS-26-1460.nxml--Target_gene
Caption: of 789 putative target genes that were predicted. Fifteen of them were transcriptional factors (**Table 1**)  putative target gene of miR181-5pZKSCAN1CREBRFKLF6ZIK1ESM1BTBD3TNFIL1AZIC2BCL2L11PARM1IGF2BP3WIF1ARID2EED

Paper: PMC10634055
